Paper: PMC11307517
Gene lists read by software from the paper's tables and supplementary files (Rummagene). Names were converted to human gene symbols, whatever the organism studied; row order is not kept.

Column: main.nxml-Table_3-Gene
Genes (9): APBB1IP, SOX12, OAS1, DLG5, SNX19, TRIM54, TENM2, IRX5, CLSTN3
